Gene lists read by software from the paper's tables and supplementary files (Rummagene). Names were converted to human gene symbols, whatever the organism studied; row order is not kept.

Genes (5): FLT1, GAPDH, IL10, KDR, MMP9
Column: SCT3-7-428-s007.docx-1-Gene
Caption: Supporting Information Tables  Click here for additional data file

Paper: PMC5905232
